Paper: PMC4772681
Gene lists read by software from the paper's tables and supplementary files (Rummagene). Names were converted to human gene symbols, whatever the organism studied; row order is not kept.

Column: 12864_2016_2473_MOESM12_ESM.xlsx-Add_file_12-Additional_file_12
Genes (237): ABCB9, ABCG5, ABI1, ABL1, ACAT2, ACSL5, ACSL6, ACTR2, ACTR3, ADAM10, AHR, AHRR, AIFM1, AKR1A1, ALAS1, ALDOA, ALDOB, ALDOC, AOX1, AP1M2, AP1S2, AP2M1, APCS, APOA2, APOA4, AQP1, AQP8, ARF5, ARPC1A, ARRB2, ATF4, ATF6, ATM, BCAP31, BCAR3, CACNA1B, CALM2, CAMK1, CAMK1D, CAPN2, CAPNS1, CASP8, CAT, CBR1, CCND1, CD28, CD36, CD8B, CDH2, CES2, CES5A, CFL2, CLTC, COL4A1, CREB1, CREBBP, CSF1, CSK, CSTB, CUL3, CYB5A, CYB5R3, CYBA, CYCS, CYP1A1, CYP2A7, CYP2F1, CYP2J2, CYP2U1, CYP51A1, DAB2, DHCR7, DHFR, DIABLO, DNAJB1, DNAJB11, DNAJB6, DNAJB9, DNAJC2, DNAJC3, DPYSL5, ECE1, ECE2, EIF4E, ERCC3, FADD, FADS1, FADS2, FBLIM1, FDFT1, FDPS, FGF2, FLT4, FOS, FZD7, FZD8, G6PC1, GALE, GNAI2, GNAQ, GNPNAT1, GPI, GSN, HDAC11, HLA-A, HMOX2, HNF4A, HNRNPK, HPX, HSD17B12, HSD17B14, HSPA4, HSPA4L, HSPA5, HSPA8, HSPA9, HSPE1, IDI1, IFNG, IL1R1, IL4R, IL6R, INSR, IQGAP1, ITGA6, ITGB1, ITGB3, JUN, JUND, JUP, KCNJ11, KHK, LBP, LINGO1, LMNA, LPL, LRP6, MALT1, MAP3K5, MAPK10, MED14, MGST1, MMP13, MRC1, MSMO1, MTMR2, MYH7, MYH9, MYL12A, MYL12B, MYLK, NCF1, NCOA4, NFIC, NFKB2, NME1, NOS2, NSDHL, OCLN, P2RY1, PAPPA2, PARP15, PARP3, PARVB, PIK3CA, PIP5K1A, PLD2, PLD3, PML, PPP1CC, PPP2CA, PPP2R5E, PRF1, PRKACB, PRKCD, PRL, PSMA7, PSMB3, PSMB7, PSMC6, PSMD13, PSMD14, PSMD4, PTEN, PTGES3, RAB11A, RAB11B, RAC1, RAP1B, RBX1, RDH12, REST, RTN4, SC5D, SCD, SDC2, SDHA, SERPINF2, SERPING1, SH3BP4, SLC27A2, SMAD1, SMARCA2, SQSTM1, SREBF2, SRGAP3, TAB3, TAF2, TF, TGFB1I1, TM7SF2, TMSB10, TNF, TNFRSF1A, TPI1, TTN, TUBA1C, TUBA3D, TUBA4A, TUBB, TUBB3, TUBB4A, TUBB4B, TXNRD1, UAP1, UBC, UBE2N, UGT1A6, UGT2A3, USP14, USP48, VCAM1, YWHAB, YWHAE, YWHAG, YWHAZ, ZAP70

Column: 12864_2016_2473_MOESM11_ESM.xlsx-Add_file_11-Additional_file_11
Genes (96): ABCB9, ABL1, ACTR2, ACTR3, ALAS1, AP2M1, APOA2, APOA4, ARPC1A, ARRB2, ATF4, ATM, CCL20, CCND1, CDH2, CES2, CFL2, CLDN4, CLTC, COPA, COPB1, CPSF3, CREB1, CREBBP, CSF1, CXCL2, CYP1A1, CYP2A7, CYP2F1, CYP2J2, CYP2U1, CYP51A1, DAB2, EGLN3, EIF4E, F3, FBLIM1, FGF2, FOS, G6PC1, GNAI2, GNAQ, GSN, HLA-A, HNF4A, HSPA8, IL1R1, INSR, IQGAP1, ITGA6, ITGB1, ITGB3, JUN, JUP, LDHB, MAP3K5, MAPK10, MMP13, MMP20, MTMR2, MYH7, MYH9, MYLK, NFKB2, NOS2, OCLN, PALS1, PARVB, PIK3CA, PPP2CA, PPP2R5E, PRKACB, PTEN, RAB11A, RAB11B, RAC1, RBX1, SCD, SDC2, SDC4, SH3BP4, SLC2A5, TF, TGFB1I1, TMSB10, TNF, TNFRSF1A, TUBA1C, TUBA3D, TUBA4A, TUBB, TUBB3, TUBB4A, TUBB4B, UBC, VCAM1

Column: 12864_2016_2473_MOESM2_ESM.xlsx-Add_file_2-Unnamed_6
Genes (1048): AAMDC, ABCB9, ABCC5, ABCD3, ABCD4, ABCG5, ABHD6, ABI1, ABL1, ABL2, ACAP3, ACAT2, ACE2, ACLY, ACOT1, ACOT11, ACOT4, ACOT7, ACOX1, ACSBG2, ACSL5, ACSL6, ACTL6A, ACTR2, ACTR3, ADAM10, ADARB1, ADCK5, ADHFE1, ADO, ADRA1D, AEBP1, AGL, AGMAT, AGMO, AHR, AHRR, AIFM1, AKAP1, AKR1A1, ALAS1, ALDOA, ALDOB, ALDOC, ALOX5, AMDHD2, ANGPTL2, ANGPTL4, ANKH, ANKRD26, ANKUB1, ANXA2, ANXA3, AOX1, AP1M2, AP1S2, AP2M1, APBB1, APCS, APOA2, APOA4, APRT, AQP1, AQP8, ARF5, ARGLU1, ARHGAP45, ARL4D, ARL8A, ARLN, ARPC1A, ARRB2, ARSL, ARV1, ASB13, ASB14, ASMTL, ASNS, ASPA, ASTE1, ATF4, ATF6, ATF7IP, ATM, ATP10D, ATP2A1, ATP2A2, ATP5F1A, ATP5F1E, ATP6V0C, ATP6V1E1, ATP7B, ATRIP, B3GNT7, B4GALNT1, BAAT, BANF1, BAZ2A, BCAP31, BCAR3, BCDIN3D, BCL11A, BICC1, BIN1, BIN3, BMAL1, BMF, BMS1, BNC2, BNIP3, BNIP3L, BRD3, BRIX1, BSDC1, BTBD2, BTG3, BTN2A2, BYSL, BZW1, BZW2, C18orf32, C1QBP, C1QC, C1QTNF1, C1QTNF3, C1orf50, C3orf70, C7, C9orf72, CAB39, CAB39L, CACNA1B, CACNB4, CACUL1, CALCOCO2, CALM2, CALU, CAMK1, CAMK1D, CAP1, CAPN2, CAPNS1, CAPZA1, CARTPT, CASP8, CASTOR2, CAT, CAV3, CBR1, CBR4, CBX3, CBX8, CCDC167, CCDC25, CCDC43, CCDC86, CCL20, CCND1, CCNI, CCNT2, CCZ1B, CD209, CD28, CD36, CD53, CD59, CD8B, CD99L2, CDA, CDC16, CDC50B, CDC5L, CDCA3, CDCA7, CDH2, CDKN2B, CENPB, CES2, CES5A, CFD, CFL2, CFTR, CHD2, CHIA, CHPF, CHTF18, CIDEB, CIDEC, CISD1, CIT, CKAP5, CKMT2, CLCA4, CLDN25, CLDN4, CLEC16A, CLEC4C, CLEC4E, CLIC5, CLIP3, CLPX, CLTC, CLTRN, CNBP, CNTROB, COA6, COG2, COL4A1, COMMD1, COPA, COPB1, COQ4, CORO1C, COX16, COX7A2, CPA1, CPSF3, CREB1, CREB3L3, CREBBP, CRIP1, CRYGB, CRYZL1, CSDC2, CSF1, CSK, CST7, CSTB, CTDSP2, CTDSPL2, CTPS1, CUEDC1, CUL3, CWF19L1, CXCL2, CYB5A, CYB5R3, CYBA, CYCS, CYP1A1, CYP21A2, CYP2A7, CYP2F1, CYP2J2, CYP2U1, CYP51A1, CYP7B1, DAB2, DARS1, DCAF13, DCTN2, DCTPP1, DCUN1D3, DDIT4, DDT, DDX17, DDX21, DDX5, DDX56, DEPTOR, DET1, DGAT1, DGKQ, DHCR7, DHFR, DHPS, DHRS12, DHX15, DIABLO, DLG3, DLST, DNAAF10, DNAI3, DNAJB1, DNAJB11, DNAJB6, DNAJB9, DNAJC2, DNAJC3, DNASE1L3, DNASE2B, DNLZ, DPH3, DPP3, DPYSL3, DPYSL5, DRC2, DRC3, DRG1, DROSHA, DSC2, DSCAM, DSCC1, DTX3, DYNC1H1, DYNLL2, EBAG9, ECE1, ECE2, ECHDC1, ECI2, ECM1, ECPAS, EDIL3, EGLN3, EHMT2, EIF1AX, EIF1B, EIF2B3, EIF2D, EIF2S2, EIF4E, EIF5, ELAC1, ELAVL1, ELMO3, ELOVL2, EMC4, EMC8, ENDOD1, EPB41L3, EPCAM, EPPK1, EPS8L2, ERCC3, ETF1, ETFB, ETNPPL, EVPL, EXOC3, EXOSC7, F3, FAAH2, FABP6, FADD, FADS1, FADS2, FAM171A2, FAM216A, FAM241A, FAM8A1, FANCM, FARSB, FASTKD4, FBLIM1, FBXL4, FBXO36, FBXO41, FCGBP, FDFT1, FDPS, FDX1, FERRY3, FGF2, FGFBP1, FHL1, FILIP1, FITM2, FKBP10, FKBP11, FKBP2, FKBP5, FKBP8, FLT3, FLT4, FMR1, FNBP4, FOS, FOXP1, FRAT2, FRRS1, FURIN, FUS, FZD7, FZD8, G3BP1, G6PC1, G6PD, GABPB1, GABRA1, GADL1, GALE, GANAB, GATD3, GBE1, GCA, GCSH, GDF10, GFRA1, GIMAP4, GINS4, GJA3, GLT8D2, GLUL, GMFG, GMPPA, GNAI2, GNAQ, GNL3, GNPAT, GNPNAT1, GOLT1B, GOT2, GPAM, GPI, GPR107, GPR137B, GPR18, GPR4, GPRC5C, GRHPR, GRIP2, GRM7, GRPEL1, GSN, GSPT1, GUCY2C, H2AZ1, HASPIN, HCFC1, HDAC11, HELZ2, HERC3, HES5, HIGD1A, HIPK1, HLA-A, HMGB3, HMOX2, HNF4A, HNRNPA0, HNRNPA1, HNRNPAB, HNRNPH1, HNRNPK, HNRNPM, HOPX, HOXA13, HOXA7, HOXC13, HOXC6, HPDL, HPGDS, HPSE, HPSE2, HPX, HSD11B2, HSD17B12, HSD17B14, HSDL1, HSH2D, HSPA4, HSPA4L, HSPA5, HSPA8, HSPA9, HSPE1, HTATIP2, HUWE1, HYOU1, IDH3A, IDI1, IFNG, IFRD1, IKBIP, IL13RA2, IL1R1, IL4R, IL6R, ILDR2, ILF2, IMMT, INPP1, INSR, INTS7, IQGAP1, IRAG2, IRF7, IST1, ITGA6, ITGB1, ITGB3, IVL, IVNS1ABP, JMJD4, JMJD8, JUN, JUND, JUP, KAT6B, KATNA1, KCNA6, KCNJ11, KCNK5, KCTD10, KCTD5, KDELR2, KDM4A, KHDRBS1, KHK, KIDINS220, KIF2C, KIFC1, KLF11, KLF2, KPNA2, KRR1, KRT16, KRT17, KRT38, KRT5, KRT8, KRTAP4-6, LAMA2, LARS1, LBH, LBP, LDHB, LEPROT, LHFPL3, LINGO1, LIPA, LMAN1, LMAN2L, LMNA, LMO2, LMX1B, LPL, LPP, LRP6, LRPPRC, LSM12, LTA4H, LZTFL1, MAF1, MAFB, MAGOHB, MALT1, MAN2B1, MANF, MAP1LC3C, MAP3K5, MAPK10, MARCKSL1, MAT2A, MAVS, MCCC1, MCM2, MCM5, MDH2, MED12, MED14, MEFV, MEGF6, MEP1B, METTL18, METTL23, METTL9, MFSD11, MGAT3, MGST1, MICOS13, MIMS2, MINDY4, MINPP1, MKRN1, MMP13, MMP20, MOB2, MOG, MOGAT2, MPC1, MPEG1, MPP2, MPZL2, MPZL3, MRC1, MRPL17, MRPL46, MRPL49, MRPS34, MRRF, MRTO4, MSH6, MSMO1, MT1B, MTDH, MTHFD1, MTMR2, MVP, MYDGF, MYH7, MYH9, MYL12A, MYL12B, MYLK, MYO10, MYO9B, NABP1, NADK2, NAIF1, NARS1, NASP, NCAPH, NCF1, NCOA4, NDRG1, NDRG2, NDRG3, NDUFA12, NDUFAF2, NEFM, NEGR1, NEIL1, NEK1, NEU3, NEURL1, NEURL1B, NFIC, NFIL3, NFKB2, NFS1, NHERF1, NHLRC3, NLRP12, NME1, NOA1, NOC3L, NOC4L, NOP58, NOS2, NOXO1, NPM1, NRDE2, NSDHL, NSFL1C, NUB1, NUCB2, NUP133, NUP205, NUPR1, OBSCN, OCLN, ODC1, OGN, OSTC, OSTF1, OSTM1, OTOP2, P2RY1, PAFAH2, PALM2AKAP2, PALS1, PAPPA2, PARP15, PARP3, PARVB, PAXBP1, PBK, PCNA, PCOLCE2, PCYT1B, PDCD1LG2, PDE9A, PDHA1, PDIA6, PDLIM1, PDLIM3, PDLIM4, PEBP1, PEF1, PELO, PERP, PFDN5, PFKFB1, PFKFB3, PFKFB4, PGA5, PGD, PGP, PHF8, PHKA1, PHLDA2, PI15, PIGK, PIK3CA, PIK3IP1, PIP5K1A, PISD, PITPNB, PLA1A, PLA2G12A, PLAAT4, PLAC8L1, PLB1, PLCXD1, PLD2, PLD3, PLEK2, PLIN2, PLP2, PLPP1, PLSCR1, PML, PNP, POLA2, POLE3, POMT2, POP7, POPDC3, POU3F3, PPA1, PPAN-P2RY11, PPCS, PPL, PPP1CC, PPP2CA, PPP2R5E, PPWD1, PRC1, PRDX5, PRF1, PRG3, PRKACB, PRKCD, PRKRIP1, PRL, PRMT5, PROC, PRUNE2, PSMA7, PSMB3, PSMB7, PSMC6, PSMD13, PSMD14, PSMD4, PTEN, PTGES3, PTK6, PTP4A2, PTPN3, PTPRB, PTPRF, PTPRS, PUS7, PVALB, PYCR1, PYROXD2, QRSL1, RAB11A, RAB11B, RAB18, RAB1A, RAB25, RAB32, RAB35, RAB3GAP2, RAC1, RAD51AP1, RANBP1, RAP1B, RARS1, RB1CC1, RBM25, RBM4, RBM45, RBM5, RBMS2, RBX1, RCC2, RDH12, RDM1, RECQL4, REG1B, REST, RGS11, RIMKLB, RIOK3, RIPOR1, RMP64, RNF123, RNF138, RNF144B, RNF181, RNF182, RNH1, RPL5, RPS9, RPUSD2, RRAD, RRBP1, RRP12, RRP9, RRS1, RSF1, RTCA, RTN4, RTP2, RTP3, RUFY3, RUVBL2, RWDD4, S100A1, S100A14, S100P, SACM1L, SAMM50, SAMSN1, SAR1A, SAT1, SC5D, SCD, SCEL, SCRN2, SDC2, SDC4, SDF2L1, SDHA, SDHAF3, SDHD, SEC31A, SEC61G, SEPHS2, SERP1, SERPINB1, SERPINB6, SERPINF2, SERPING1, SESN3, SFXN4, SGK2, SH3BP4, SH3PXD2B, SHANK3, SHISA6, SHKBP1, SLBP, SLC10A4, SLC16A13, SLC22A5, SLC25A22, SLC25A23, SLC25A24, SLC25A26, SLC27A2, SLC2A11, SLC2A5, SLC30A1, SLC35B1, SLC35F2, SLC37A3, SLC39A1, SLC39A4, SLC43A1, SLC49A4, SLC5A11, SLC60A1, SLC6A15, SLC6A18, SLC6A19, SLC6A6, SLC7A11, SLC7A5, SLCO2B1, SMAD1, SMAP1, SMARCA2, SMARCE1, SMIM1, SND1, SNRPA, SNRPF, SNU13, SORCS3, SOSTDC1, SPATA4, SPCS2, SPCS3, SQOR, SQSTM1, SREBF2, SRGAP3, SRPRA, SRPRB, SRSF3, ST3GAL2, STAG2, STARD4, STAU2, STEAP4, STOML2, STT3A, STX3, STX5, SUB1, SUMO2, SURF6, SUSD3, SUZ12, SYTL1, TAB3, TACC3, TAF2, TAFA4, TAGLN, TARDBP, TASL, TAX1BP3, TBC1D9B, TBX2, TCIM, TEFM, TESK2, TEX2, TEX261, TF, TFAP2A, TGFB1I1, THNSL2, TIMCC, TIMM44, TIMM8A, TIMM8B, TLCD3A, TLDC2, TM4SF1, TM4SF4, TM4SF5, TM7SF2, TMA16, TMED10, TMED2, TMEM100, TMEM129, TMEM165, TMEM179, TMEM229B, TMEM238, TMEM87B, TMPRSS13, TMSB10, TNF, TNFRSF1A, TNNC2, TNNI1, TNPO2, TNRC6C, TOB1, TOE1, TOLLIP, TOM1L2, TOMM22, TOMM40, TOMM6, TOMM7, TOMM70, TPI1, TPM3, TPP2, TRA2B, TRAP1, TRAPPC13, TRIM16, TRIM25, TRIM29, TRIM39, TRIM47, TRIM69, TRMT10A, TRNAU1AP, TRPM5, TSC22D3, TSLIG1, TSPAN13, TSPAN15, TSPAN16, TTI1, TTN, TUBA1C, TUBA3D, TUBA4A, TUBB, TUBB3, TUBB4A, TUBB4B, TUSC2, TUT4, TWSG1, TXNIP, TXNL1, TXNRD1, UAP1, UBC, UBE2N, UBE3C, UBQLN1, UGT1A6, UGT2A3, UPP1, USH1C, USP14, USP48, UTP4, VANGL2, VCAM1, VPS26C, VPS4B, VPS9D1, VSIG10, VWA5A, VWA7, VWC2L, WARS1, WDR3, WDR77, WIPI1, WLS, WRNIP1, WWP2, XIRP1, XPNPEP2, XRCC3, YDJC, YIF1B, YPEL2, YTHDF2, YWHAB, YWHAE, YWHAG, YWHAZ, ZAP70, ZBTB10, ZCCHC4, ZFAND3, ZFP1, ZFP36L1, ZMYND8, ZNF140, ZNF143, ZNF180, ZNF232, ZNF391, ZNF41, ZNF592, ZNF622, ZNF701, ZNF706

Column: 12864_2016_2473_MOESM6_ESM.xlsx-Add_file_6-Additional_file_6
Genes (1002): AAMDC, ABCB9, ABCC5, ABCD3, ABCD4, ABCG5, ABHD6, ABI1, ABL1, ABL2, ACAT2, ACE2, ACLY, ACOT1, ACOT11, ACOT4, ACOT7, ACSL5, ACSL6, ACTL6A, ACTR2, ACTR3, ADAM10, ADARB1, ADCK5, ADHFE1, ADRA1D, AEBP1, AGL, AGMAT, AGMO, AHR, AHRR, AIFM1, AKAP1, AKR1A1, ALAS1, ALDOA, ALDOB, ALDOC, ALOX5, AMDHD2, ANGPTL2, ANGPTL4, ANKH, ANKRD26, ANKUB1, ANXA2, ANXA3, AOX1, AP1M2, AP1S2, AP2M1, APBB1, APCS, APOA2, APOA4, APRT, AQP1, AQP8, ARF5, ARGLU1, ARHGAP45, ARL4D, ARL8A, ARLN, ARPC1A, ARRB2, ARSL, ASB13, ASB14, ASMTL, ASNS, ASPA, ASTE1, ATF4, ATF6, ATF7IP, ATM, ATP10D, ATP2A1, ATP2A2, ATP5F1A, ATP5F1E, ATP6V0C, ATP6V1E1, ATP7B, ATRIP, B3GNT7, B4GALNT1, BAAT, BANF1, BAZ2A, BCAP31, BCAR3, BCDIN3D, BCL11A, BICC1, BIN1, BIN3, BMAL1, BMF, BNC2, BNIP3, BNIP3L, BRD3, BRIX1, BSDC1, BTBD2, BTG3, BTN2A2, BYSL, BZW1, BZW2, C18orf32, C1QBP, C1QC, C1QTNF3, C1orf50, C3orf70, C7, C9orf72, CAB39, CAB39L, CACNA1B, CACNB4, CACUL1, CALCOCO2, CALM2, CALU, CAMK1, CAMK1D, CAP1, CAPN2, CAPNS1, CAPZA1, CARTPT, CASP8, CASTOR2, CAT, CAV3, CBR1, CBR4, CBX3, CBX8, CCDC167, CCDC25, CCDC43, CCDC86, CCL20, CCND1, CCNI, CCNT2, CCZ1B, CD209, CD28, CD36, CD59, CD8B, CD99L2, CDA, CDC16, CDC50B, CDC5L, CDCA3, CDCA7, CDH2, CDKN2B, CENPB, CES2, CES5A, CFD, CFL2, CFTR, CHD2, CHIA, CHPF, CHTF18, CIDEB, CIDEC, CISD1, CIT, CKAP5, CKMT2, CLCA4, CLDN25, CLEC16A, CLEC4E, CLIC5, CLIP3, CLPX, CLTC, CLTRN, CNBP, CNTROB, COA6, COG2, COL4A1, COMMD1, COPA, COPB1, COQ4, CORO1C, COX16, COX7A2, CPA1, CPSF3, CREB1, CREB3L3, CREBBP, CRIP1, CRYGB, CRYZL1, CSDC2, CSF1, CSK, CST7, CSTB, CTDSP2, CTDSPL2, CTPS1, CUEDC1, CUL3, CXCL2, CYB5A, CYB5R3, CYBA, CYCS, CYP1A1, CYP21A2, CYP2A7, CYP2F1, CYP2J2, CYP2U1, CYP51A1, CYP7B1, DAB2, DARS1, DCAF13, DCTN2, DCTPP1, DCUN1D3, DDIT4, DDT, DDX17, DDX21, DDX5, DDX56, DEPTOR, DET1, DGAT1, DHCR7, DHFR, DHPS, DHRS12, DHX15, DIABLO, DLG3, DLST, DNAAF10, DNAI3, DNAJB1, DNAJB11, DNAJB6, DNAJB9, DNAJC2, DNAJC3, DNASE1L3, DNASE2B, DNLZ, DPH3, DPP3, DPYSL3, DPYSL5, DRC2, DRC3, DRG1, DROSHA, DSC2, DSCC1, DTX3, DYNC1H1, DYNLL2, EBAG9, ECE1, ECE2, ECHDC1, ECI2, ECPAS, EDIL3, EGLN3, EHMT2, EIF1AX, EIF1B, EIF2B3, EIF2D, EIF2S2, EIF4E, EIF5, ELAC1, ELAVL1, ELMO3, ELOVL2, EMC4, EMC8, ENDOD1, EPB41L3, EPCAM, EPPK1, EPS8L2, ERCC3, ETF1, ETFB, ETNPPL, EVPL, EXOC3, EXOSC7, F3, FAAH2, FABP6, FADD, FADS1, FADS2, FAM171A2, FAM216A, FAM241A, FAM8A1, FANCM, FARSB, FASTKD4, FBLIM1, FBXL4, FBXO36, FCGBP, FDFT1, FDPS, FDX1, FERRY3, FGF2, FGFBP1, FHL1, FILIP1, FITM2, FKBP10, FKBP11, FKBP2, FKBP8, FLT3, FLT4, FMR1, FNBP4, FOS, FOXP1, FRAT2, FRRS1, FURIN, FUS, FZD7, FZD8, G3BP1, G6PC1, G6PD, GABPB1, GABRA1, GADL1, GALE, GANAB, GATD3, GBE1, GCA, GCSH, GFRA1, GIMAP4, GINS4, GJA3, GLT8D2, GMFG, GMPPA, GNAI2, GNAQ, GNL3, GNPNAT1, GOLT1B, GOT2, GPAM, GPI, GPR107, GPR137B, GPR18, GPR4, GPRC5C, GRHPR, GRIP2, GRM7, GRPEL1, GSN, GSPT1, H2AZ1, HASPIN, HCFC1, HDAC11, HELZ2, HERC3, HES5, HIGD1A, HIPK1, HLA-A, HMGB3, HMOX2, HNF4A, HNRNPA0, HNRNPA1, HNRNPAB, HNRNPH1, HNRNPK, HNRNPM, HOPX, HOXA13, HOXA7, HOXC6, HPDL, HPGDS, HPSE, HPSE2, HPX, HSD11B2, HSD17B12, HSD17B14, HSDL1, HSH2D, HSPA4, HSPA4L, HSPA5, HSPA8, HSPA9, HSPE1, HTATIP2, HUWE1, HYOU1, IDH3A, IDI1, IFNG, IFRD1, IKBIP, IL13RA2, IL1R1, IL4R, IL6R, ILDR2, ILF2, IMMT, INPP1, INSR, INTS7, IQGAP1, IRAG2, IRF7, IST1, ITGA6, ITGB1, ITGB3, IVL, IVNS1ABP, JMJD4, JMJD8, JUN, JUND, JUP, KAT6B, KATNA1, KCNA6, KCNJ11, KCNK5, KCTD10, KCTD5, KDELR2, KDM4A, KHDRBS1, KHK, KIDINS220, KIF2C, KLF11, KLF2, KPNA2, KRR1, KRT16, KRT17, KRT38, KRT5, KRT8, KRTAP4-6, LAMA2, LARS1, LBH, LBP, LDHB, LEPROT, LHFPL3, LINGO1, LIPA, LMAN1, LMAN2L, LMNA, LMO2, LMX1B, LPL, LPP, LRP6, LRPPRC, LSM12, LTA4H, LZTFL1, MAF1, MAFB, MAGOHB, MALT1, MAN2B1, MANF, MAP1LC3C, MAP3K5, MAPK10, MARCKSL1, MAVS, MCCC1, MCM2, MCM5, MDH2, MED12, MED14, MEFV, MEGF6, MEP1B, METTL18, METTL23, METTL9, MFSD11, MGAT3, MGST1, MICOS13, MIMS2, MINDY4, MINPP1, MKRN1, MMP13, MMP20, MOB2, MOG, MOGAT2, MPC1, MPEG1, MPP2, MPZL2, MPZL3, MRC1, MRPL17, MRPL46, MRPL49, MRPS34, MRRF, MRTO4, MSH6, MSMO1, MT1B, MTDH, MTHFD1, MTMR2, MVP, MYDGF, MYH7, MYH9, MYL12A, MYL12B, MYLK, MYO10, MYO9B, NABP1, NADK2, NAIF1, NARS1, NASP, NCAPH, NCF1, NCOA4, NDRG1, NDRG2, NDRG3, NDUFA12, NDUFAF2, NEFM, NEGR1, NEIL1, NEK1, NEU3, NEURL1, NEURL1B, NFIC, NFKB2, NFS1, NHERF1, NHLRC3, NLRP12, NME1, NOA1, NOC3L, NOC4L, NOP58, NOS2, NOXO1, NPM1, NRDE2, NSDHL, NSFL1C, NUCB2, NUP133, NUP205, NUPR1, OBSCN, OCLN, ODC1, OGN, OSTC, OSTF1, OSTM1, OTOP2, P2RY1, PAFAH2, PALM2AKAP2, PALS1, PAPPA2, PARP15, PARP3, PARVB, PAXBP1, PBK, PCNA, PCOLCE2, PCYT1B, PDCD1LG2, PDHA1, PDIA6, PDLIM1, PDLIM3, PDLIM4, PEBP1, PEF1, PELO, PERP, PFDN5, PFKFB1, PFKFB3, PFKFB4, PGD, PGP, PHF8, PHLDA2, PIGK, PIK3CA, PIK3IP1, PIP5K1A, PISD, PITPNB, PLA1A, PLA2G12A, PLAC8L1, PLB1, PLCXD1, PLD2, PLD3, PLEK2, PLIN2, PLP2, PLPP1, PLSCR1, PML, PNP, POLA2, POLE3, POMT2, POP7, POPDC3, POU3F3, PPA1, PPAN-P2RY11, PPCS, PPL, PPP1CC, PPP2CA, PPP2R5E, PPWD1, PRF1, PRG3, PRKACB, PRKCD, PRKRIP1, PRL, PRMT5, PROC, PRUNE2, PSMA7, PSMB3, PSMB7, PSMC6, PSMD13, PSMD14, PSMD4, PTEN, PTGES3, PTK6, PTP4A2, PTPN3, PTPRB, PTPRF, PUS7, PVALB, PYCR1, PYROXD2, QRSL1, RAB11A, RAB11B, RAB18, RAB1A, RAB25, RAB32, RAB35, RAB3GAP2, RAC1, RANBP1, RAP1B, RARS1, RB1CC1, RBM25, RBM4, RBM45, RBM5, RBMS2, RBX1, RCC2, RDH12, RDM1, RECQL4, REG1B, REST, RGS11, RIMKLB, RIOK3, RIPOR1, RNF123, RNF138, RNF144B, RNF181, RNF182, RNH1, RPL5, RPS9, RPUSD2, RRAD, RRBP1, RRP12, RRP9, RRS1, RSF1, RTCA, RTN4, RTP2, RTP3, RUFY3, RUVBL2, RWDD4, S100A1, S100A14, S100P, SACM1L, SAMM50, SAMSN1, SAR1A, SAT1, SC5D, SCD, SCEL, SCRN2, SDC2, SDC4, SDF2L1, SDHA, SDHAF3, SDHD, SEC31A, SEC61G, SEPHS2, SERP1, SERPINB1, SERPINB6, SERPINF2, SERPING1, SESN3, SFXN4, SGK2, SH3BP4, SH3PXD2B, SHANK3, SHISA6, SLBP, SLC10A4, SLC16A13, SLC22A5, SLC25A22, SLC25A23, SLC25A24, SLC25A26, SLC27A2, SLC2A11, SLC2A5, SLC30A1, SLC35B1, SLC35F2, SLC37A3, SLC39A1, SLC39A4, SLC43A1, SLC49A4, SLC5A11, SLC60A1, SLC6A18, SLC6A19, SLC6A6, SLC7A11, SLC7A5, SLCO2B1, SMAD1, SMAP1, SMARCA2, SMARCE1, SMIM1, SND1, SNRPA, SNRPF, SNU13, SORCS3, SOSTDC1, SPATA4, SPCS2, SPCS3, SQOR, SQSTM1, SREBF2, SRGAP3, SRPRA, SRPRB, SRSF3, ST3GAL2, STARD4, STAU2, STOML2, STT3A, STX3, STX5, SUB1, SUMO2, SURF6, SUSD3, SUZ12, SYTL1, TAB3, TACC3, TAF2, TAFA4, TAGLN, TARDBP, TASL, TAX1BP3, TBX2, TEFM, TESK2, TEX2, TEX261, TF, TFAP2A, TGFB1I1, THNSL2, TIMCC, TIMM44, TIMM8A, TIMM8B, TLCD3A, TM4SF1, TM4SF4, TM4SF5, TM7SF2, TMA16, TMED10, TMED2, TMEM100, TMEM129, TMEM165, TMEM179, TMEM229B, TMEM238, TMEM87B, TMPRSS13, TMSB10, TNF, TNFRSF1A, TNNC2, TNNI1, TNRC6C, TOB1, TOE1, TOLLIP, TOM1L2, TOMM22, TOMM40, TOMM6, TOMM7, TOMM70, TPI1, TPM3, TPP2, TRA2B, TRAP1, TRIM16, TRIM25, TRIM29, TRIM39, TRIM47, TRIM69, TRMT10A, TRNAU1AP, TRPM5, TSLIG1, TSPAN13, TSPAN15, TSPAN16, TTI1, TTN, TUBA1C, TUBA3D, TUBA4A, TUBB, TUBB3, TUBB4A, TUBB4B, TUSC2, TUT4, TWSG1, TXNIP, TXNL1, TXNRD1, UAP1, UBC, UBE2N, UBE3C, UBQLN1, UGT1A6, UGT2A3, UPP1, USH1C, USP14, USP48, UTP4, VANGL2, VCAM1, VPS26C, VPS4B, VPS9D1, VSIG10, VWA5A, VWA7, VWC2L, WARS1, WDR3, WDR77, WIPI1, WLS, WRNIP1, WWP2, XIRP1, XPNPEP2, XRCC3, YDJC, YIF1B, YPEL2, YWHAB, YWHAE, YWHAG, YWHAZ, ZAP70, ZBTB10, ZCCHC4, ZFAND3, ZFP1, ZFP36L1, ZMYND8, ZNF140, ZNF143, ZNF180, ZNF232, ZNF391, ZNF41, ZNF592, ZNF622, ZNF701, ZNF706

Column: 12864_2016_2473_MOESM9_ESM.xlsx-Add_file_9-Additional_file_9
Genes (51): ACAT2, ACSBG2, ACSL5, ACSL6, AOX1, ATF4, ATM, C1QBP, C1QC, C7, CD59, CFD, CREB1, CREBBP, CYB5A, CYB5R3, CYP1A1, CYP2A7, CYP2F1, CYP2J2, CYP2U1, CYP51A1, DHCR7, FADS1, FADS2, FDFT1, FDPS, FZD7, FZD8, HSD17B12, HSD17B14, IDI1, JUN, JUND, MAPK10, MSH6, MSMO1, NSDHL, PCNA, PTEN, RAC1, SC5D, SCD, SDC2, SDC4, SERPING1, SLC27A2, TM7SF2, UBE2N, UGT1A6, UGT2A3
